Paper: PMC10609152
Source: Rummagene, which extracts columns of genes from supplementary tables. Genes are given as human symbols even where the study used another organism, and not in the table's order.

Column: molecules-28-07230.nxml--Protein
Caption: used to create the additional map files required for running the molecular docking simulations (**Table 6**)  The coordinates of the grid boxes used in the docking studies of MMZ compounds to currently investigated anticancer drug targets together with their PDB codesAKT1AURKBCDK1CDK2EGFRFGFRFLT3JAK2JAK3PLK1PRKCQRIPK2ADORA1BACE1BACE2LTA4HCAPN1MMP16PDE2APDE5PDE4BPDE7APDE10AHSD17B2IDH1LDHACYP11B1CYP11B2STAT3SMARCA2UQCRBMCL1APE1BCHEC5ARCHRM4CHRM5CHRNA4CKCLK4COX2CPARCPSDCYP3A4DUSP3FPR2GLUT1GNAI1HADH2HERGMDM4NFKB1NR1A1NR1I2PRCPPSMA2SLC1A3TDP1TRIM24
Genes (6): CDK2, ADORA1, NFKB1, TRIM24, PLK1, CDK1

Column: molecules-28-07230.nxml--Drug_Target
Genes (56): CLK4, BACE1, GNAI1, ADORA1, BCHE, CYP11B2, HSD17B2, CHRNA4, LTA4H, PDE2A, CTSD, PRCP, KCNH2, IDH1, PDE5A, TDP1, CHRM5, MMP16, RIPK2, FLT3, NR1I2, SLC1A3, APEX1, CDK1, HSD17B10, UQCRB, PDE4B, EGFR, C5AR1, PLK1, FPR2, CDK2, SLC2A1, CYP11B1, LDHA, PDE7A, STAT3, MDM4, SMARCA2, NFKB1, CHRM4, PRKCQ, CAPN1, DUSP3, THRA, TRIM24, PDE10A, MT-CO2, JAK3, CYP3A4, AKT1, AURKB, BACE2, MCL1, PSMA2, JAK2
